Gene lists read by software from the paper's tables and supplementary files (Rummagene). Names were converted to human gene symbols, whatever the organism studied; row order is not kept.

Genes (5): ANO10, ATXN3, FMR1, SPG7, TDP2
Column: ACN3-12-832-s004.pdf-0-Gene

Genes (451): AAAS, AARS1, AARS2, ABCA2, ABCB7, ABCD1, ABHD12, ABHD16A, ACBD5, ACO2, ACOX1, ADAR, ADD3, ADGRB2, ADGRG1, AFG3L2, AGTPBP1, AHI1, AIMP1, ALDH18A1, ALDH3A2, ALDH5A1, ALK, ALS2, AMPD2, ANO10, AP1S2, AP4B1, AP4E1, AP4M1, AP4S1, AP5Z1, APOB, APTX, ARG1, ARL13B, ARL6IP1, ARMC9, ARSA, ARSI, ATAD3A, ATCAY, ATG5, ATG7, ATL1, ATM, ATN1, ATP13A2, ATP1A1, ATP1A3, ATP2B2, ATP2B3, ATP6AP2, ATP6V0A1, ATP7B, ATP8A2, ATXN1, ATXN10, ATXN2, ATXN3, ATXN7, AUH, B4GALNT1, BBS1, BCAS3, BCKDHB, BEAN1, BICD2, BRAT1, BSCL2, BTD, C19orf12, CA8, CACNA1A, CACNA1E, CACNA1G, CACNA2D2, CACNB4, CAD, CAMTA1, CAPN1, CASK, CBY1, CC2D2A, CCDC82, CCDC88C, CCT5, CEP290, CEP41, CHCHD10, CHMP3, CHP1, CLCN2, CLN5, CLN6, CLN8, CLPB, CLPP, COA7, COASY, COQ2, COQ4, COQ5, COQ6, COQ7, COX20, CP, CPT1C, CSF1R, CSTB, CTBP1, CTDP1, CTNNB1, CTSA, CWF19L1, CYP27A1, CYP2U1, CYP7B1, DAB1, DARS1, DARS2, DDHD1, DDHD2, DHDDS, DHPS, DNAJC19, DNAJC5, DNM2, DNMT1, DOCK3, DSTYK, EBF3, EEF2, EIF2B1, EIF2B2, EIF2B3, EIF2B4, EIF2B5, ELOVL1, ELOVL4, ELOVL5, ENTPD1, EP300, EPM2A, ERCC4, ERLIN1, ERLIN2, EXOSC3, EXOSC5, FA2H, FAR1, FARS2, FAT1, FAT2, FBXL4, FBXO7, FDXR, FERRY3, FGF14, FICD, FLRT1, FLVCR1, FMR1, FOLR1, FOXG1, FRMD5, FXN, GAD1, GALC, GBA2, GBE1, GCH1, GDAP2, GEMIN5, GFAP, GJA1, GJC2, GLB1, GLRX5, GOSR2, GPAA1, GPT2, GRID2, GRM1, GRN, GSS, HACE1, HARS1, HARS2, HEXA, HEXB, HIBCH, HPDL, HSPD1, IBA57, IFIH1, IFRD1, INPP5E, IRF2BPL, ITM2B, ITPR1, KANK1, KCNA1, KCNA2, KCNC3, KCND3, KCNJ10, KCNN2, KCNQ2, KDM5C, KIDINS220, KIF1A, KIF1C, KIF26B, KIF5A, KIF7, KLC2, KLC4, KPNA3, L1CAM, L2HGDH, LAMA1, LARS2, LETM1, LMNB1, LRPPRC, LRSAM1, LYST, MAG, MAPK8IP3, MARS1, MARS2, MECR, MED27, MGME1, MKKS, MKS1, MMACHC, MMP8, MORC2, MSTO1, MTCL1, MTFMT, MTHFR, MTPAP, MTTP, MVK, MYO19, NDUFAF6, NDUFS2, NDUFS4, NDUFS7, NDUFS8, NDUFV1, NEFL, NFU1, NGLY1, NHLRC1, NIPA1, NKX2-1, NKX6-2, NOL3, NOP56, NOTCH1, NOVA2, NPC1, NPC2, NPHP1, NPTX1, NT5C2, NUBPL, NUS1, OFD1, OPA1, OPA3, OPHN1, OTUD4, PAH, PANK2, PAX6, PCDH12, PCYT2, PDHA1, PDSS1, PDYN, PEX10, PEX16, PEX2, PEX3, PEX6, PEX7, PGAP1, PHYH, PI4KA, PIGS, PIK3R5, PITRM1, PLA2G6, PLD3, PLP1, PLTP, PMM2, PMPCA, PMPCB, PNKD, PNKP, PNPLA6, PNPT1, POLG, POLR3A, POLR3B, POU4F1, PPP2R2B, PRDM13, PRDX3, PRICKLE1, PRKCG, PRNP, PRPS1, PRRT2, PSEN1, PTRH2, PUM1, RAB3GAP2, RARS1, RARS2, REEP1, REEP2, RFC1, RFXANK, RNASEH2B, RNF170, RNF216, RNF220, RORA, RPGRIP1L, RTN2, RUBCN, SACS, SAMD9L, SAMHD1, SAR1B, SARS2, SCN1A, SCN2A, SCN8A, SCYL1, SDHA, SEC31A, SELENOI, SEPSECS, SERAC1, SETX, SH3TC2, SHMT2, SIGMAR1, SIL1, SLC16A2, SLC17A5, SLC19A3, SLC1A3, SLC1A4, SLC20A2, SLC25A15, SLC25A46, SLC2A1, SLC33A1, SLC44A1, SLC52A2, SLC9A1, SLC9A6, SNAP25, SNX14, SOD1, SOX10, SPAST, SPG11, SPR, SPTAN1, SPTBN2, SPTSSA, SQSTM1, SRD5A3, STUB1, STXBP1, SUFU, SUOX, SVBP, SYNE1, SYNGAP1, SYT14, TBC1D23, TBCE, TCTN1, TCTN2, TCTN3, TDP1, TDP2, TECPR2, TFG, TGM6, TH, THAP11, THG1L, TINF2, TMEM138, TMEM216, TMEM231, TMEM237, TMEM240, TMEM63C, TMEM67, TOMM70, TPP1, TRAPPC11, TREX1, TRPC3, TSEN54, TSFM, TTBK2, TTC19, TTI1, TTPA, TUBB2A, TUBB2B, TUBB4A, UBA5, UBAP1, UBR4, UBTF, UCHL1, UNC79, UNC80, USP8, VAMP1, VCP, VLDLR, VPS13D, VPS37A, VPS41, VPS53, VRK1, VWA3B, WARS2, WDR48, WDR73, WFS1, WWOX, XRCC1, ZFR, ZFYVE26
Column: ACN3-12-832-s005.xlsx-Sheet1-Gene_Locus

Genes (20): ATN1, ATXN1, ATXN10, ATXN2, ATXN3, ATXN7, BEAN1, CACNA1A, CSTB, DAB1, FGF14, FMR1, FXN, NOP56, PPP2R2B, PRNP, RFC1, TBP, THAP11, ZFHX3
Column: ACN3-12-832-s003.xlsx-T2T-CHM13v2-Gene_Locus

Genes (10): CACNA1A, FGF14, GCH1, ITPR1, KCNA1, KIF26B, NPTX1, PRRT2, SPTBN2, TTBK2
Column: ACN3-12-832-s007.xlsx-VUS_summary-Gene

Paper: PMC12040508
